Paper: PMC12598396
Source: Rummagene, which extracts columns of genes from supplementary tables. Genes are given as human symbols even where the study used another organism, and not in the table's order.

Column: mmc1.xlsx-Supplementary_Table_4-Unnamed_1
Genes (157): CRMP1, ZNF683, CHPF, AFF3, FRMD4B, SPEG, CCR7, SLFN11, ZNF563, GZMH, GCNT4, SYNE2, CDCA7, MTERF2, MAP4, GLB1L3, OPTN, SERPINE2, CD84, TTC9, EDARADD, ABCB4, LMO7, ATP1A3, COL19A1, PDK1, BIVM, ZNF844, MYO1G, RASGEF1A, MCOLN2, HSPG2, APH1B, B4GALT2, TRABD2A, MSC, DOK2, MYO6, RETREG1, MMP28, NPAS2, MAST2, PRKCA, ABCA2, GZMK, CD70, POFUT4, ITGB1, PITPNM2, MCF2L2, EVC2, ZSCAN18, LAG3, AMMECR1L, STAP1, PPM1G, FHIT, IL2RB, CLEC17A, EPHX2, DUSP2, SYT11, SEPTIN8, GP5, BFSP1, LYAR, DTX4, PLAG1, AMN, NKD1, CD248, PDGFRB, MELK, FAHD2B, AJM1, ACAD8, TBC1D4, OBSCN, MYO3B, DPPA4, BICDL1, IFNG, NUGGC, SORCS3, ARL4C, AMIGO1, ZFYVE28, CACHD1, TMCO4, TMIGD2, LTBP3, CDKN2A, MAMDC4, CHMP7, ITGA6, STOM, NBEA, ANKMY2, RGS9, MLXIP, GDPD5, EIF2D, CADM1, KCP, CD200, TBKBP1, ZIK1, ACE, MYB, ARHGAP10, LRP6, GPC2, DSC1, ZNF662, EXPH5, CA6, HOOK1, GCLM, ITPRIPL1, RCAN3, ADGRA3, RAB11FIP5, BACH2, B3GAT1, NOSIP, RAP2A, SLC16A10, PCBP4, PIF1, RTP5, GAL3ST4, SESTD1, OSBPL3, ATXN1, PTGDS, ADTRP, EVC, TGFBR3, LEF1, DIDO1, MAN1C1, SATB1, AK5, TOX, AEBP1, IL24, PBX3, MARCHF3, DGKA, ALPK2, TRIM46, NOG, GLB1L2, PRSS23, SLCO4C1, ITGAL, CYB561
